Paper: PMC7131892 (part 29 of 222)
Gene lists read by software from the paper's tables and supplementary files (Rummagene). Names were converted to human gene symbols, whatever the organism studied; row order is not kept.

Column: NIHMS1554664-supplement-Sup_DataSet_5.xlsx-GO_MDD-Unnamed_173
Caption: top of the list by performing an incremental enrichment analysis (Methods, see Supplementary Data 4–**5**)  Supplementary Data 5 Gene ontologies of brain disorder risk genes based on cMAGMA
Genes (17): ABTB3, APAF1, ATP6V1B1, ECM1, ETF1, GHR, IPO8, KCNE1, MEX3C, MYO1C, NLGN1, PHETA1, PNRC2, RPS3, SCN9A, STYXL1, UBA52

Column: NIHMS1554664-supplement-Sup_DataSet_5.xlsx-GO_MDD-Unnamed_174
Caption: top of the list by performing an incremental enrichment analysis (Methods, see Supplementary Data 4–**5**)  Supplementary Data 5 Gene ontologies of brain disorder risk genes based on cMAGMA
Genes (17): APAF1, CHRNA5, COMMD7, CPTP, KIF20A, METRNL, MTERF1, NFE2L2, RASSF9, RNF144A, SLC22A6, SORT1, SYNM, TARDBP, TAS1R3, TDRD7, VASH2

Column: NIHMS1554664-supplement-Sup_DataSet_5.xlsx-GO_MDD-Unnamed_175
Caption: top of the list by performing an incremental enrichment analysis (Methods, see Supplementary Data 4–**5**)  Supplementary Data 5 Gene ontologies of brain disorder risk genes based on cMAGMA
Genes (17): CAV3, CHRNB1, EFNA3, EPHA4, FBXO4, GPR37L1, HMGA2, INPP5F, LPIN1, MPST, PGAM5, PIWIL2, SLC12A7, STK39, TARDBP, TBL1XR1, TENT4B

Column: NIHMS1554664-supplement-Sup_DataSet_5.xlsx-GO_MDD-Unnamed_176
Caption: top of the list by performing an incremental enrichment analysis (Methods, see Supplementary Data 4–**5**)  Supplementary Data 5 Gene ontologies of brain disorder risk genes based on cMAGMA
Genes (16): ALOXE3, ARID5B, BMPR2, CACUL1, CHRNB1, CNGB3, DCTN1, MAP1LC3C, NR3C1, PRPF38A, RHOB, RPL21, SLC8A1, STXBP3, TENT4B, TST

Column: NIHMS1554664-supplement-Sup_DataSet_5.xlsx-GO_MDD-Unnamed_177
Caption: top of the list by performing an incremental enrichment analysis (Methods, see Supplementary Data 4–**5**)  Supplementary Data 5 Gene ontologies of brain disorder risk genes based on cMAGMA
Genes (17): AGTR1, BCL2L2-PABPN1, DENND5B, ERRFI1, GATA2, GPRC5C, MACROH2A1, MED21, MRPS12, MYOG, NEB, P2RX4, RPL21, SLC26A6, SNX2, TIRAP, YTHDF2

Column: NIHMS1554664-supplement-Sup_DataSet_5.xlsx-GO_MDD-Unnamed_178
Caption: top of the list by performing an incremental enrichment analysis (Methods, see Supplementary Data 4–**5**)  Supplementary Data 5 Gene ontologies of brain disorder risk genes based on cMAGMA
Genes (16): ANAPC1, CD14, CNOT7, DENND1B, FHL3, IL18, IVD, KCNMB3, MYOG, PDGFRB, RAP1A, RPL5, SFRP2, TLR9, UGT2B28, ZFPM1

Column: NIHMS1554664-supplement-Sup_DataSet_5.xlsx-GO_MDD-Unnamed_179
Caption: top of the list by performing an incremental enrichment analysis (Methods, see Supplementary Data 4–**5**)  Supplementary Data 5 Gene ontologies of brain disorder risk genes based on cMAGMA
Genes (16): AQP1, ARHGEF2, CDK4, FBXL2, GPR37, KAT2B, KCNG3, LEPROT, MRPL34, NT5C3A, PLK2, PTGR3, RPL5, SCN5A, TOP1, UBC

Column: NIHMS1554664-supplement-Sup_DataSet_5.xlsx-GO_MDD-Unnamed_180
Caption: top of the list by performing an incremental enrichment analysis (Methods, see Supplementary Data 4–**5**)  Supplementary Data 5 Gene ontologies of brain disorder risk genes based on cMAGMA
Genes (16): ACTG1, DNAJB2, EPHA1, FER, FSHR, GIGYF2, GRIK1, LAMTOR2, LRRD1, NDUFA10, NT5C3A, OTULIN, PDCD10, PDE1B, TMEM64, UBA52

Column: NIHMS1554664-supplement-Sup_DataSet_5.xlsx-GO_MDD-Unnamed_181
Caption: top of the list by performing an incremental enrichment analysis (Methods, see Supplementary Data 4–**5**)  Supplementary Data 5 Gene ontologies of brain disorder risk genes based on cMAGMA
Genes (15): BBS12, EXOSC9, INSR, MTDH, NAIP, PDE1B, PDE4B, POU4F2, PRKAR2A, RAB6C, RNF20, RPE65, SARNP, TMEM37, TSGA10

Column: NIHMS1554664-supplement-Sup_DataSet_5.xlsx-GO_MDD-Unnamed_182
Caption: top of the list by performing an incremental enrichment analysis (Methods, see Supplementary Data 4–**5**)  Supplementary Data 5 Gene ontologies of brain disorder risk genes based on cMAGMA
Genes (15): ADAM8, ADIPOQ, AHNAK2, AP5Z1, ATG4D, CD8B, EXOSC9, GNAT1, KCND3, MED7, NOTCH1, PFKFB2, PHF11, RRAGC, SMN2

Column: NIHMS1554664-supplement-Sup_DataSet_5.xlsx-GO_MDD-Unnamed_183
Caption: top of the list by performing an incremental enrichment analysis (Methods, see Supplementary Data 4–**5**)  Supplementary Data 5 Gene ontologies of brain disorder risk genes based on cMAGMA
Genes (15): ADAM12, AGO2, AP5B1, ATP6V0B, BACH1, KCNK7, LMO7, MAPKAPK3, MTRFR, NBR1, OLR1, PFKFB2, SAV1, SLC2A4, TRIM71

Column: NIHMS1554664-supplement-Sup_DataSet_5.xlsx-GO_MDD-Unnamed_184
Caption: top of the list by performing an incremental enrichment analysis (Methods, see Supplementary Data 4–**5**)  Supplementary Data 5 Gene ontologies of brain disorder risk genes based on cMAGMA
Genes (15): ACSS2, ADIG, ADM, AGO2, CHMP4A, CPEB1, EDNRB, FASTKD3, GPR160, GRB14, KCNH6, PARVB, PCGF6, PIK3R3, POU4F1

Column: NIHMS1554664-supplement-Sup_DataSet_5.xlsx-GO_MDD-Unnamed_185
Caption: top of the list by performing an incremental enrichment analysis (Methods, see Supplementary Data 4–**5**)  Supplementary Data 5 Gene ontologies of brain disorder risk genes based on cMAGMA
Genes (14): APOBEC2, CCDC88A, CHRNA9, CREB1, FASTKD3, FASTKD5, FBXO32, HMGA2, JMY, MAGEL2, MCCC2, MYBPC1, PLCB1, SCRN1

Column: NIHMS1554664-supplement-Sup_DataSet_5.xlsx-GO_MDD-Unnamed_186
Caption: top of the list by performing an incremental enrichment analysis (Methods, see Supplementary Data 4–**5**)  Supplementary Data 5 Gene ontologies of brain disorder risk genes based on cMAGMA
Genes (14): ADGRF1, AKAP7, APOBEC2, BUB1B, C12orf76, CNOT1, DHX30, GDF3, ITGB1, NUP42, PRKAG3, RYR1, TSTD1, VWC2L

Column: NIHMS1554664-supplement-Sup_DataSet_5.xlsx-GO_MDD-Unnamed_187
Caption: top of the list by performing an incremental enrichment analysis (Methods, see Supplementary Data 4–**5**)  Supplementary Data 5 Gene ontologies of brain disorder risk genes based on cMAGMA
Genes (14): ARG1, CATSPER1, CNIH2, CNOT1, CNPPD1, KLHL40, MCRIP1, MRPL35, NT5C, OTULIN, PDCD4, SCN8A, TRA2B, ZBTB7C

Column: NIHMS1554664-supplement-Sup_DataSet_5.xlsx-GO_MDD-Unnamed_188
Caption: top of the list by performing an incremental enrichment analysis (Methods, see Supplementary Data 4–**5**)  Supplementary Data 5 Gene ontologies of brain disorder risk genes based on cMAGMA
Genes (14): BABAM2, BIN1, COQ3, FOXO3, GRIN1, NT5C, ORAI3, PATL2, PLEK, RPL23, SVIL, VEGFC, WNT3A, ZFP36L1

Column: NIHMS1554664-supplement-Sup_DataSet_5.xlsx-GO_MDD-Unnamed_189
Caption: top of the list by performing an incremental enrichment analysis (Methods, see Supplementary Data 4–**5**)  Supplementary Data 5 Gene ontologies of brain disorder risk genes based on cMAGMA
Genes (14): APOBEC3G, ATF2, CASQ2, CYSLTR2, DNAJC1, ERBB4, FBXL22, FFAR4, GRIN1, GRSF1, ITPA, LRP8, PINK1, RPL23

Column: NIHMS1554664-supplement-Sup_DataSet_5.xlsx-GO_MDD-Unnamed_190
Caption: top of the list by performing an incremental enrichment analysis (Methods, see Supplementary Data 4–**5**)  Supplementary Data 5 Gene ontologies of brain disorder risk genes based on cMAGMA
Genes (14): APOBEC3D, EPHA4, FZD1, HNRNPR, INSIG1, ITPA, MYH6, PDE3B, PKD2, RIDA, SCN4B, TAS1R2, TOR1B, UBR1

Column: NIHMS1554664-supplement-Sup_DataSet_5.xlsx-GO_MDD-Unnamed_191
Caption: top of the list by performing an incremental enrichment analysis (Methods, see Supplementary Data 4–**5**)  Supplementary Data 5 Gene ontologies of brain disorder risk genes based on cMAGMA
Genes (14): AGO3, ANO6, C1QL4, ERAL1, ERRFI1, GPR62, HHEX, HNRNPR, KIT, MEX3A, NR4A3, NRAP, TOR1A, UBE2J2

Column: NIHMS1554664-supplement-Sup_DataSet_5.xlsx-GO_MDD-Unnamed_192
Caption: top of the list by performing an incremental enrichment analysis (Methods, see Supplementary Data 4–**5**)  Supplementary Data 5 Gene ontologies of brain disorder risk genes based on cMAGMA
Genes (14): AGO3, DAP3, DDAH1, EID1, IFNL1, KCNA3, MAD2L2, MYL4, PCID2, PINK1, RANBP6, RHOQ, TMEM120B, ZER1

Column: NIHMS1554664-supplement-Sup_DataSet_5.xlsx-GO_MDD-Unnamed_193
Caption: top of the list by performing an incremental enrichment analysis (Methods, see Supplementary Data 4–**5**)  Supplementary Data 5 Gene ontologies of brain disorder risk genes based on cMAGMA
Genes (14): ADRB3, CD2, DMGDH, DNMT3A, GCHFR, GRIN2A, ITGB2, KCNJ10, LSM14A, MED27, METTL16, PCID2, PRKCA, TPM2

Column: NIHMS1554664-supplement-Sup_DataSet_5.xlsx-GO_MDD-Unnamed_194
Caption: top of the list by performing an incremental enrichment analysis (Methods, see Supplementary Data 4–**5**)  Supplementary Data 5 Gene ontologies of brain disorder risk genes based on cMAGMA
Genes (13): AKAP7, BCL11A, CALHM5, CLCA2, CRTC2, CXCL13, DGLUCY, FBXO27, KCTD16, LAMB3, METTL16, POR, RYR2

Column: NIHMS1554664-supplement-Sup_DataSet_5.xlsx-GO_MDD-Unnamed_195
Caption: top of the list by performing an incremental enrichment analysis (Methods, see Supplementary Data 4–**5**)  Supplementary Data 5 Gene ontologies of brain disorder risk genes based on cMAGMA
Genes (12): ATRAID, CALM1, ENPP1, FGF18, FOXO3, HTR3C, IDE, KCTD8, KGD4, KLHL10, TONSL, ZFP36

Column: NIHMS1554664-supplement-Sup_DataSet_5.xlsx-GO_MDD-Unnamed_196
Caption: top of the list by performing an incremental enrichment analysis (Methods, see Supplementary Data 4–**5**)  Supplementary Data 5 Gene ontologies of brain disorder risk genes based on cMAGMA
Genes (13): APOBEC3A, ASB16, CCNB1, CCND2, DIABLO, ERO1A, GHRL, GOT1, KCNG2, LRRC14, MNS1, MPST, STYXL2

Column: NIHMS1554664-supplement-Sup_DataSet_5.xlsx-GO_MDD-Unnamed_197
Caption: top of the list by performing an incremental enrichment analysis (Methods, see Supplementary Data 4–**5**)  Supplementary Data 5 Gene ontologies of brain disorder risk genes based on cMAGMA
Genes (13): APOBEC3F, CRHR1, FOXH1, HMGCS2, ITGB1BP1, KCNE1, KIT, MB, MED11, NOS1AP, PRKG2, ROR1, TST

Column: NIHMS1554664-supplement-Sup_DataSet_5.xlsx-GO_MDD-Unnamed_198
Caption: top of the list by performing an incremental enrichment analysis (Methods, see Supplementary Data 4–**5**)  Supplementary Data 5 Gene ontologies of brain disorder risk genes based on cMAGMA
Genes (13): APOBEC3A, CARS2, CCNF, CREB3L1, DUT, EGR1, KCNIP1, MTOR, NEK6, NUP54, RXRA, SMN2, TAF6L

Column: NIHMS1554664-supplement-Sup_DataSet_5.xlsx-GO_MDD-Unnamed_199
Caption: top of the list by performing an incremental enrichment analysis (Methods, see Supplementary Data 4–**5**)  Supplementary Data 5 Gene ontologies of brain disorder risk genes based on cMAGMA
Genes (13): APOBEC3F, GRK5, ISCA1, KCNJ14, MAPKAP1, MBD4, P2RX2, PRICKLE1, RPS6KA4, SMTNL1, SOCS2, SYVN1, XDH

Column: NIHMS1554664-supplement-Sup_DataSet_5.xlsx-GO_MDD-Unnamed_200
Caption: top of the list by performing an incremental enrichment analysis (Methods, see Supplementary Data 4–**5**)  Supplementary Data 5 Gene ontologies of brain disorder risk genes based on cMAGMA
Genes (12): ADCY7, CACNB4, CBFA2T3, DUT, GLS2, LRP5, MTMR6, MYBPHL, NR4A3, RUNX1, VWC2, ZYG11B

Column: NIHMS1554664-supplement-Sup_DataSet_5.xlsx-GO_MDD-Unnamed_201
Caption: top of the list by performing an incremental enrichment analysis (Methods, see Supplementary Data 4–**5**)  Supplementary Data 5 Gene ontologies of brain disorder risk genes based on cMAGMA
Genes (13): ADRB3, BLOC1S1, CERS5, EBF2, GHSR, HK2, KCNK4, KLHL21, KLHL41, MBD4, NEK9, PLPP3, RPL36

Column: NIHMS1554664-supplement-Sup_DataSet_5.xlsx-GO_MDD-Unnamed_202
Caption: top of the list by performing an incremental enrichment analysis (Methods, see Supplementary Data 4–**5**)  Supplementary Data 5 Gene ontologies of brain disorder risk genes based on cMAGMA
Genes (13): ARHGEF25, BCL11A, CBFA2T3, CMTM3, DNAI1, GFI1, GPX1, ITGB2, KCNB2, LSM7, PEF1, RNASEL, SHISA6

Column: NIHMS1554664-supplement-Sup_DataSet_5.xlsx-GO_MDD-Unnamed_203
Caption: top of the list by performing an incremental enrichment analysis (Methods, see Supplementary Data 4–**5**)  Supplementary Data 5 Gene ontologies of brain disorder risk genes based on cMAGMA
Genes (13): CEBPA, DUSP1, GATA6, GRM7, ITPR2, KLHDC8A, LSM4, MRPL44, NLRP3, OTOP3, RPL36, S100A1, TWF2

Column: NIHMS1554664-supplement-Sup_DataSet_5.xlsx-GO_MDD-Unnamed_204
Caption: top of the list by performing an incremental enrichment analysis (Methods, see Supplementary Data 4–**5**)  Supplementary Data 5 Gene ontologies of brain disorder risk genes based on cMAGMA
Genes (13): CCDC71L, CHRNG, CYP27A1, DCAF16, DDR2, EXOSC2, ITGA5, LSM7, MYZAP, NPC1, NR4A1, OTOP2, PTK2B

Column: NIHMS1554664-supplement-Sup_DataSet_5.xlsx-GO_MDD-Unnamed_205
Caption: top of the list by performing an incremental enrichment analysis (Methods, see Supplementary Data 4–**5**)  Supplementary Data 5 Gene ontologies of brain disorder risk genes based on cMAGMA
Genes (13): CALHM3, CARD11, HIPK1, IDO1, INS, KBTBD8, LRP1, LSM4, MRPS9, MYH4, NEUROD1, TEX14, TMC6

Column: NIHMS1554664-supplement-Sup_DataSet_5.xlsx-GO_MDD-Unnamed_206
Caption: top of the list by performing an incremental enrichment analysis (Methods, see Supplementary Data 4–**5**)  Supplementary Data 5 Gene ontologies of brain disorder risk genes based on cMAGMA
Genes (11): EXOSC2, GRIN2A, ISCU, MGAT1, NCOA5, NTRK1, PROK2, RCHY1, S100A9, SLC16A3, TRIM6

Column: NIHMS1554664-supplement-Sup_DataSet_5.xlsx-GO_MDD-Unnamed_207
Caption: top of the list by performing an incremental enrichment analysis (Methods, see Supplementary Data 4–**5**)  Supplementary Data 5 Gene ontologies of brain disorder risk genes based on cMAGMA
Genes (11): ALDH1L2, BCL2L14, GRIN3A, IDO1, PCK1, RAB40B, RNF168, RPL27, S100A12, SCN5A, TGFBR2

Column: NIHMS1554664-supplement-Sup_DataSet_5.xlsx-GO_MDD-Unnamed_208
Caption: top of the list by performing an incremental enrichment analysis (Methods, see Supplementary Data 4–**5**)  Supplementary Data 5 Gene ontologies of brain disorder risk genes based on cMAGMA
Genes (11): ADAMTS9, CD247, FBXO8, LIN28A, LRRC55, MAPK8IP1, MGAT1, PRKCI, SUCLA2, TXNL4A, WNT1

Column: NIHMS1554664-supplement-Sup_DataSet_5.xlsx-GO_MDD-Unnamed_209
Caption: top of the list by performing an incremental enrichment analysis (Methods, see Supplementary Data 4–**5**)  Supplementary Data 5 Gene ontologies of brain disorder risk genes based on cMAGMA
Genes (11): ANAPC10, APP, CD3E, CRY2, FASTKD4, KCNH8, NKX6-1, PF4, PRKAA1, RPL27, SOX9

Column: NIHMS1554664-supplement-Sup_DataSet_5.xlsx-GO_MDD-Unnamed_210
Caption: top of the list by performing an incremental enrichment analysis (Methods, see Supplementary Data 4–**5**)  Supplementary Data 5 Gene ontologies of brain disorder risk genes based on cMAGMA
Genes (10): AMPD3, DENND5A, IL1B, KLRC2, LIN28A, MED30, MGST3, MTHFS, RBBP6, ZC3H12A

Column: NIHMS1554664-supplement-Sup_DataSet_5.xlsx-GO_MDD-Unnamed_211
Caption: top of the list by performing an incremental enrichment analysis (Methods, see Supplementary Data 4–**5**)  Supplementary Data 5 Gene ontologies of brain disorder risk genes based on cMAGMA
Genes (11): CAMP, CHUK, CTIF, DCAF13, HEYL, KCNQ3, LDB3, MRPL47, PRKAA1, RPL23, TOR1AIP1

Column: NIHMS1554664-supplement-Sup_DataSet_5.xlsx-GO_MDD-Unnamed_212
Caption: top of the list by performing an incremental enrichment analysis (Methods, see Supplementary Data 4–**5**)  Supplementary Data 5 Gene ontologies of brain disorder risk genes based on cMAGMA
Genes (11): AGGF1, CDKN2C, CERS2, DMGDH, FPGS, ITGA1, KCNK12, LDHA, MAX, SUGT1, TLR3

Column: NIHMS1554664-supplement-Sup_DataSet_5.xlsx-GO_MDD-Unnamed_213
Caption: top of the list by performing an incremental enrichment analysis (Methods, see Supplementary Data 4–**5**)  Supplementary Data 5 Gene ontologies of brain disorder risk genes based on cMAGMA
Genes (11): AMPD3, ERAP1, ERN2, ID1, KBTBD6, KCND2, KCNH1, MRPL50, PKN1, PLXNA4, SHH

Column: NIHMS1554664-supplement-Sup_DataSet_5.xlsx-GO_MDD-Unnamed_214
Caption: top of the list by performing an incremental enrichment analysis (Methods, see Supplementary Data 4–**5**)  Supplementary Data 5 Gene ontologies of brain disorder risk genes based on cMAGMA
Genes (11): ABTB2, ALDH1B1, CTIF, DTL, FBH1, FZD6, KCNH7, PFKFB2, SHISA9, STAT5A, TLR3

Column: NIHMS1554664-supplement-Sup_DataSet_5.xlsx-GO_MDD-Unnamed_215
Caption: top of the list by performing an incremental enrichment analysis (Methods, see Supplementary Data 4–**5**)  Supplementary Data 5 Gene ontologies of brain disorder risk genes based on cMAGMA
Genes (11): BTRC, CKS2, HAX1, LDHA, LYN, NARS2, PUM1, SIX1, SLC24A3, SYK, TERT

Column: NIHMS1554664-supplement-Sup_DataSet_5.xlsx-GO_MDD-Unnamed_216
Caption: top of the list by performing an incremental enrichment analysis (Methods, see Supplementary Data 4–**5**)  Supplementary Data 5 Gene ontologies of brain disorder risk genes based on cMAGMA
Genes (10): ACSL3, AGO4, ARIH1, BMPER, CREB3L4, ERN2, KCNQ5, MRPL15, RAP1B, TAF3

Column: NIHMS1554664-supplement-Sup_DataSet_5.xlsx-GO_MDD-Unnamed_217
Caption: top of the list by performing an incremental enrichment analysis (Methods, see Supplementary Data 4–**5**)  Supplementary Data 5 Gene ontologies of brain disorder risk genes based on cMAGMA
Genes (11): BTRC, CUL5, FBH1, FDX1, GRIN2B, HEY1, KCNIP4, KLF2, PSEN2, SLC12A4, TUT4

Column: NIHMS1554664-supplement-Sup_DataSet_5.xlsx-GO_MDD-Unnamed_218
Caption: top of the list by performing an incremental enrichment analysis (Methods, see Supplementary Data 4–**5**)  Supplementary Data 5 Gene ontologies of brain disorder risk genes based on cMAGMA
Genes (10): AKAP9, ANAPC16, CALHM1, DBT, DHX34, GPER1, PRKCB, PUM1, SDC4, UBXN4

Column: NIHMS1554664-supplement-Sup_DataSet_5.xlsx-GO_MDD-Unnamed_219
Caption: top of the list by performing an incremental enrichment analysis (Methods, see Supplementary Data 4–**5**)  Supplementary Data 5 Gene ontologies of brain disorder risk genes based on cMAGMA
Genes (10): AGO4, GREM1, HADHB, KLHL26, NOS3, PLCG1, POR, RASA3, SNCA, SYNCRIP

Column: NIHMS1554664-supplement-Sup_DataSet_5.xlsx-GO_MDD-Unnamed_220
Caption: top of the list by performing an incremental enrichment analysis (Methods, see Supplementary Data 4–**5**)  Supplementary Data 5 Gene ontologies of brain disorder risk genes based on cMAGMA
Genes (10): CDKN1A, HTR3E, JCAD, KCTD5, LRPPRC, MLIP, NOD2, PPAT, PRR5L, TUT4

Column: NIHMS1554664-supplement-Sup_DataSet_5.xlsx-GO_MDD-Unnamed_221
Caption: top of the list by performing an incremental enrichment analysis (Methods, see Supplementary Data 4–**5**)  Supplementary Data 5 Gene ontologies of brain disorder risk genes based on cMAGMA
Genes (10): ATF4, DDB1, DHX34, DNA2, HTR3D, PAN2, PIWIL1, RHEBL1, SPRED1, WTAP

Column: NIHMS1554664-supplement-Sup_DataSet_5.xlsx-GO_MDD-Unnamed_222
Caption: top of the list by performing an incremental enrichment analysis (Methods, see Supplementary Data 4–**5**)  Supplementary Data 5 Gene ontologies of brain disorder risk genes based on cMAGMA
Genes (10): BAIAP2L2, BMI1, EGFR, HIF1AN, PDE2A, PPA2, RNASEL, SOX9, SYNCRIP, TRAPPC9

Column: NIHMS1554664-supplement-Sup_DataSet_5.xlsx-GO_MDD-Unnamed_223
Caption: top of the list by performing an incremental enrichment analysis (Methods, see Supplementary Data 4–**5**)  Supplementary Data 5 Gene ontologies of brain disorder risk genes based on cMAGMA
Genes (10): ATP6V1F, CTNNB1, DHX9, HADH, KCNK18, KLHL30, POMZP3, PPP1R12C, PRR5L, TMEM100

Column: NIHMS1554664-supplement-Sup_DataSet_5.xlsx-GO_MDD-Unnamed_224
Caption: top of the list by performing an incremental enrichment analysis (Methods, see Supplementary Data 4–**5**)  Supplementary Data 5 Gene ontologies of brain disorder risk genes based on cMAGMA
Genes (10): ADCY4, CHMP7, PAN2, RC3H1, SACK1C, SERPINB7, TPCN1, UBE2E1, WNT10B, YARS2

Column: NIHMS1554664-supplement-Sup_DataSet_5.xlsx-GO_MDD-Unnamed_225
Caption: top of the list by performing an incremental enrichment analysis (Methods, see Supplementary Data 4–**5**)  Supplementary Data 5 Gene ontologies of brain disorder risk genes based on cMAGMA
Genes (10): AANAT, CEP250, ETFBKMT, FOS, MAPK7, MTDH, RNASEH2B, RNASEL, USP47, ZACN

Column: NIHMS1554664-supplement-Sup_DataSet_5.xlsx-GO_MDD-Unnamed_226
Caption: top of the list by performing an incremental enrichment analysis (Methods, see Supplementary Data 4–**5**)  Supplementary Data 5 Gene ontologies of brain disorder risk genes based on cMAGMA
Genes (10): C9orf72, DHX9, GPR37, IGF2BP3, KCNJ11, MAS1, NDUFA9, PLA2G1B, PRKCB, PRMT1

Column: NIHMS1554664-supplement-Sup_DataSet_5.xlsx-GO_MDD-Unnamed_227
Caption: top of the list by performing an incremental enrichment analysis (Methods, see Supplementary Data 4–**5**)  Supplementary Data 5 Gene ontologies of brain disorder risk genes based on cMAGMA
Genes (10): FASTKD4, GDF15, GREM1, KBTBD2, MMAB, PKHD1, RC3H1, SIGMAR1, TRPV2, TSKS

Column: NIHMS1554664-supplement-Sup_DataSet_5.xlsx-GO_MDD-Unnamed_228
Caption: top of the list by performing an incremental enrichment analysis (Methods, see Supplementary Data 4–**5**)  Supplementary Data 5 Gene ontologies of brain disorder risk genes based on cMAGMA
Genes (10): ALK, MINDY3, MTHFS, P2RX2, PLRG1, RNASEH2B, STIM1, SUOX, TRAP1, TRPM4

Column: NIHMS1554664-supplement-Sup_DataSet_5.xlsx-GO_MDD-Unnamed_229
Caption: top of the list by performing an incremental enrichment analysis (Methods, see Supplementary Data 4–**5**)  Supplementary Data 5 Gene ontologies of brain disorder risk genes based on cMAGMA
Genes (10): ALDOB, ASS1, CATSPER4, DNAJB12, ENC1, ETFA, IGF2BP3, TMIGD2, TRAF2, TRIM8

Column: NIHMS1554664-supplement-Sup_DataSet_5.xlsx-GO_MDD-Unnamed_230
Caption: top of the list by performing an incremental enrichment analysis (Methods, see Supplementary Data 4–**5**)  Supplementary Data 5 Gene ontologies of brain disorder risk genes based on cMAGMA
Genes (10): CACNA1H, COMMD1, CYP11A1, FASTKD4, INA, KRT1, NCBP1, PIN1, PTEN, SESN2

Column: NIHMS1554664-supplement-Sup_DataSet_5.xlsx-GO_MDD-Unnamed_231
Caption: top of the list by performing an incremental enrichment analysis (Methods, see Supplementary Data 4–**5**)  Supplementary Data 5 Gene ontologies of brain disorder risk genes based on cMAGMA
Genes (10): ANGPTL4, CHRNG, CKS1B, DNMT1, MTHFS, POLG, PRNP, RPL35, SCGB1A1, TICAM1

Column: NIHMS1554664-supplement-Sup_DataSet_5.xlsx-GO_MDD-Unnamed_232
Caption: top of the list by performing an incremental enrichment analysis (Methods, see Supplementary Data 4–**5**)  Supplementary Data 5 Gene ontologies of brain disorder risk genes based on cMAGMA
Genes (10): ALDOB, ATP6V1E1, CTNNB1, GCSH, KCNMB2, MALT1, PAK1, PHC3, RPS6, TUBA4A

Column: NIHMS1554664-supplement-Sup_DataSet_5.xlsx-GO_MDD-Unnamed_233
Caption: top of the list by performing an incremental enrichment analysis (Methods, see Supplementary Data 4–**5**)  Supplementary Data 5 Gene ontologies of brain disorder risk genes based on cMAGMA
Genes (10): ATF4, CACNA1E, CBX2, COMMD1, CX3CR1, EI24, NCBP1, RPLP1, SLC34A1, TP53

Column: NIHMS1554664-supplement-Sup_DataSet_5.xlsx-GO_MDD-Unnamed_234
Caption: top of the list by performing an incremental enrichment analysis (Methods, see Supplementary Data 4–**5**)  Supplementary Data 5 Gene ontologies of brain disorder risk genes based on cMAGMA
Genes (10): CCT8L2, COL4A3, DIAPH1, DNASE2B, DOCK4, GLMN, ITPR1, RPL35, SIRT3, TRIB1

Column: NIHMS1554664-supplement-Sup_DataSet_5.xlsx-GO_MDD-Unnamed_235
Caption: top of the list by performing an incremental enrichment analysis (Methods, see Supplementary Data 4–**5**)  Supplementary Data 5 Gene ontologies of brain disorder risk genes based on cMAGMA
Genes (10): AKAP6, CNGA1, EFNA1, JUP, KCTD13, PNPT1, PRKRIP1, RPS6, SELENOS, SOD1

Column: NIHMS1554664-supplement-Sup_DataSet_5.xlsx-GO_MDD-Unnamed_236
Caption: top of the list by performing an incremental enrichment analysis (Methods, see Supplementary Data 4–**5**)  Supplementary Data 5 Gene ontologies of brain disorder risk genes based on cMAGMA
Genes (10): ABRA, CCNT1, CXCL10, ENTPD1, FBXW8, MRPL24, PPARG, RPLP1, RYR2, TMEM18

Column: NIHMS1554664-supplement-Sup_DataSet_5.xlsx-GO_MDD-Unnamed_237
Caption: top of the list by performing an incremental enrichment analysis (Methods, see Supplementary Data 4–**5**)  Supplementary Data 5 Gene ontologies of brain disorder risk genes based on cMAGMA
Genes (10): CASQ1, CDKN2D, CMKLR1, DNASE2B, GRIN3A, LMNTD1, NPR1, PTPRE, RPS24, UBE2C

Column: NIHMS1554664-supplement-Sup_DataSet_5.xlsx-GO_MDD-Unnamed_238
Caption: top of the list by performing an incremental enrichment analysis (Methods, see Supplementary Data 4–**5**)  Supplementary Data 5 Gene ontologies of brain disorder risk genes based on cMAGMA
Genes (10): ADCY4, BRMS1, CLGN, CXCL8, DNA2, KLHL38, PNPT1, PRKAA1, RYR3, TARS2

Column: NIHMS1554664-supplement-Sup_DataSet_5.xlsx-GO_MDD-Unnamed_239
Caption: top of the list by performing an incremental enrichment analysis (Methods, see Supplementary Data 4–**5**)  Supplementary Data 5 Gene ontologies of brain disorder risk genes based on cMAGMA
Genes (10): ENTPD1, INPP5K, KBTBD11, MCL1, MISO1, NALF1, RANBP2, SHC2, SMAD1, SSB

Column: NIHMS1554664-supplement-Sup_DataSet_5.xlsx-GO_MDD-Unnamed_240
Caption: top of the list by performing an incremental enrichment analysis (Methods, see Supplementary Data 4–**5**)  Supplementary Data 5 Gene ontologies of brain disorder risk genes based on cMAGMA
Genes (10): AK9, ASIC3, DDC, DDIT3, FBXO39, HNRNPD, KCNA5, MRPL9, RPS24, SEMA3E

Column: NIHMS1554664-supplement-Sup_DataSet_5.xlsx-GO_MDD-Unnamed_241
Caption: top of the list by performing an incremental enrichment analysis (Methods, see Supplementary Data 4–**5**)  Supplementary Data 5 Gene ontologies of brain disorder risk genes based on cMAGMA
Genes (10): AGPAT5, AQP1, DNA2, FOSL1, PDE5A, PDGFD, PRKCSH, PTPRA, PYCR2, UBE2U

Column: NIHMS1554664-supplement-Sup_DataSet_5.xlsx-GO_MDD-Unnamed_242
Caption: top of the list by performing an incremental enrichment analysis (Methods, see Supplementary Data 4–**5**)  Supplementary Data 5 Gene ontologies of brain disorder risk genes based on cMAGMA
Genes (9): ARHGEF16, ARIH2, CNOT6L, KL, LRG1, MRPS5, NHLH2, NUP205, SSB

Column: NIHMS1554664-supplement-Sup_DataSet_5.xlsx-GO_MDD-Unnamed_243
Caption: top of the list by performing an incremental enrichment analysis (Methods, see Supplementary Data 4–**5**)  Supplementary Data 5 Gene ontologies of brain disorder risk genes based on cMAGMA
Genes (10): AMDHD1, ASIC5, C3AR1, GNAQ, HNRNPD, LARS1, LATS1, LIPT1, PIDD1, UBE2N

Column: NIHMS1554664-supplement-Sup_DataSet_5.xlsx-GO_MDD-Unnamed_244
Caption: top of the list by performing an incremental enrichment analysis (Methods, see Supplementary Data 4–**5**)  Supplementary Data 5 Gene ontologies of brain disorder risk genes based on cMAGMA
Genes (10): CCL11, DPY19L4, GRIN2B, HSPD1, JUN, KLHL11, MEN1, NFATC1, PDE5A, TDG

Column: NIHMS1554664-supplement-Sup_DataSet_5.xlsx-GO_MDD-Unnamed_245
Caption: top of the list by performing an incremental enrichment analysis (Methods, see Supplementary Data 4–**5**)  Supplementary Data 5 Gene ontologies of brain disorder risk genes based on cMAGMA
Genes (9): ABHD10, CNOT6L, HDC, KLHDC7A, NEUROG2, PRL, PTPN22, SEC13, TRAF3

Column: NIHMS1554664-supplement-Sup_DataSet_5.xlsx-GO_MDD-Unnamed_246
Caption: top of the list by performing an incremental enrichment analysis (Methods, see Supplementary Data 4–**5**)  Supplementary Data 5 Gene ontologies of brain disorder risk genes based on cMAGMA
Genes (9): AMDHD1, AMT, ANP32A, DDX19B, KLHL28, LAMTOR5, MMRN2, PARP10, TOP2A

Column: NIHMS1554664-supplement-Sup_DataSet_5.xlsx-GO_MDD-Unnamed_247
Caption: top of the list by performing an incremental enrichment analysis (Methods, see Supplementary Data 4–**5**)  Supplementary Data 5 Gene ontologies of brain disorder risk genes based on cMAGMA
Genes (9): FOXS1, MX1, NEIL1, PTPRM, RARA, ROCK2, SHARPIN, SNCA, TDG

Column: NIHMS1554664-supplement-Sup_DataSet_5.xlsx-GO_MDD-Unnamed_248
Caption: top of the list by performing an incremental enrichment analysis (Methods, see Supplementary Data 4–**5**)  Supplementary Data 5 Gene ontologies of brain disorder risk genes based on cMAGMA
Genes (9): CBR4, CYP1A1, DUSP2, FZD2, HDC, KCTD2, LLGL1, LPIN1, VEGFB

Column: NIHMS1554664-supplement-Sup_DataSet_5.xlsx-GO_MDD-Unnamed_249
Caption: top of the list by performing an incremental enrichment analysis (Methods, see Supplementary Data 4–**5**)  Supplementary Data 5 Gene ontologies of brain disorder risk genes based on cMAGMA
Genes (9): ANKLE1, ANP32A, APC, ASB18, FARS2, GCH1, JUP, NPM1, PARN

Column: NIHMS1554664-supplement-Sup_DataSet_5.xlsx-GO_MDD-Unnamed_250
Caption: top of the list by performing an incremental enrichment analysis (Methods, see Supplementary Data 4–**5**)  Supplementary Data 5 Gene ontologies of brain disorder risk genes based on cMAGMA
Genes (9): AGPAT3, CD34, KBTBD3, MMUT, NEIL1, NUDT7, P2RX4, RAF1, RNF41

Column: NIHMS1554664-supplement-Sup_DataSet_5.xlsx-GO_MDD-Unnamed_251
Caption: top of the list by performing an incremental enrichment analysis (Methods, see Supplementary Data 4–**5**)  Supplementary Data 5 Gene ontologies of brain disorder risk genes based on cMAGMA
Genes (9): C10orf120, CD36, LEP, MCM3AP, NCOR1, NEUROG1, PARN, RARS2, TRIM5
